Paper: PMC10598248 (part 2 of 2)
Source: Rummagene, which extracts columns of genes from supplementary tables. Genes are given as human symbols even where the study used another organism, and not in the table's order.

Column: CNR2-6-e1886-s001.xlsx-Supplementary_Table_2-Unnamed_3
Genes (667): AARS1 AARS2 AATF ABCF1 ACIN1 ACTN4 ADAR ADARB1 ADD1 AFF1 AFF3 AFF4 AGFG1 AGGF1 AGO2 AHNAK AKAP1 AKAP17A AKAP8 AKAP8L ALDH18A1 ALDH6A1 ALKBH5 ALYREF ANKHD1 ANKRD17 ANXA2 APEH API5 APTX ARCN1 ARHGEF1 ARHGEF28 ARL6IP4 ASCC1 ASCC3 ATXN1 ATXN1L ATXN2 ATXN2L BAZ2A BAZ2B BCLAF1 BCLAF3 BICC1 BLM BMS1 BRCA1 BTF3 BUD13 BYSL BZW1 BZW2 C11orf68 C14orf93 C1QBP C1orf52 CANX CAPRIN1 CARHSP1 CASC3 CAST CAVIN1 CCAR2 CCDC124 CCDC137 CCDC86 CCDC9 CCDC9B CCNT2 CCT4 CDC42EP4 CDC5L CEBPZ CHD3 CHERP CHLSN CISD2 CKAP4 CLASRP CLK3 CLNS1A CNBP CNOT2 CNOT3 CNOT4 CNP CORO1A CPEB4 CPNE3 CPSF2 CPSF3 CPSF4 CPSF6 CPSF7 CSDC2 CSDE1 CSRP1 CSTF3 CTIF CTNNA1 CTU2 CWC22 CWF19L2 DARS2 DCP1A DCP1B DDX1 DDX10 DDX20 DDX21 DDX23 DDX24 DDX27 DDX41 DDX42 DDX46 DDX47 DDX51 DDX54 DDX55 DDX59 DEK DENR DGCR8 DHX15 DHX16 DHX29 DHX30 DHX57 DHX58 DHX8 DHX9 DKC1 DNAJC17 DNAJC2 DNAJC21 DNMT1 DNTTIP2 DSP DUT DYNC1LI1 DZIP3 EDC3 EDC4 EEF1B2 EEF1D EEF2 EEF2K EFTUD2 EIF1 EIF1B EIF2A EIF2AK1 EIF2AK2 EIF2B4 EIF2B5 EIF2S2 EIF3A EIF3B EIF3D EIF3G EIF3H EIF3J EIF3K EIF3L EIF4B EIF4ENIF1 EIF4G1 EIF4G2 EIF4G3 EIF4H EIF5 EIF5B EIF6 ELAC2 ELAPOR1 ELAVL1 ENO1 EPRS1 ERAL1 ERI2 ESF1 ESRP1 ESRP2 ESS2 EXO1 EXOSC10 EXOSC2 EXOSC4 EZH2 EZR FASN FASTKD2 FASTKD5 FBL FIP1L1 FKBP3 FKBP4 FLNA FNDC3A FNDC3B FTSJ3 FUBP1 FUBP3 FXR1 FXR2 G3BP1 G3BP2 GAPDH GEMIN5 GEMIN6 GFM1 GNL1 GOLGB1 GPATCH1 GPATCH2 GPATCH4 GPATCH8 GPKOW GTF2F1 GTPBP4 H1-0 H1-5 HABP4 HARS1 HBP1 HDGF HDLBP HEATR1 HEXIM2 HNRNPA0 HNRNPA1 HNRNPA2B1 HNRNPA3 HNRNPAB HNRNPC HNRNPD HNRNPDL HNRNPF HNRNPH1 HNRNPH2 HNRNPH3 HNRNPK HNRNPL HNRNPLL HNRNPM HNRNPU HNRNPUL1 HSP90AA1 HSP90AB1 HSPA8 HSPB1 HSPD1 HTATSF1 HUWE1 IFI16 IGF2BP1 IGF2BP2 IGF2BP3 ILF3 IMMT IMPDH1 INTS12 INTS3 IPO5 KAT8 KGD4 KHNYN KHSRP KIF1C KMT2C KNOP1 KRI1 KRR1 KRT18 KTN1 LARP1 LARP1B LARP4B LARP7 LARS1 LAS1L LGALS1 LRRC47 LRRFIP1 LSG1 LSM1 LSM12 LSM14A LUC7L LUC7L2 MAK16 MAP4 MARF1 MARK2 MATR3 MDH2 MECP2 MEPCE METTL16 MEX3A MFAP1 MKI67 MPHOSPH10 MRPL11 MRPS16 MRPS5 MSI1 MSL3 MTCL1 MTDH MVP MYBBP1A MYEF2 N4BP1 NAF1 NAT10 NCBP2 NCBP3 NELFE NFX1 NGDN NGRN NIFK NMD3 NOB1 NOC2L NOC3L NOL10 NOL6 NOL8 NOLC1 NONO NOP14 NOP16 NOP2 NOP56 NOP58 NPM1 NPM3 NSRP1 NSUN2 NSUN5 NUCLEOLIN NUFIP2 NUP153 NUP35 NUSAP1 NVL NXF1 OAS2 PA2G4 PABPC1 PABPC1L2A PABPN1 PAN2 PAPOLG PARN PARP1 PARP12 PARP4 PATL1 PCBP1 PCBP2 PCF11 PDCD11 PDCD4 PDIA3 PEBP1 PEG10 PELO PHAX PHRF1 PKM PKN2 PLEC PNN POLDIP3 POLR1E POLR1G POLR2A POP5 PPAN PPARGC1B PPHLN1 PPIA PPIG PPIL4 PPP1R10 PRDX1 PRKDC PRKRA PRP4K PRPF3 PRPF31 PRPF38A PRPF38B PRPF40A PRPF40B PRPF6 PRRC2B PRRC2C PSIP1 PSMA1 PSMD4 PSPC1 PTBP2 PTGES3 PTPN1 PUF60 PUM1 PUM2 PURA PURB PUS1 PUS7 PUS7L PWP2 R3HCC1 R3HDM1 R3HDM2 RALY RANBP2 RAVER1 RBBP6 RBM10 RBM12B RBM14 RBM15 RBM15B RBM17 RBM20 RBM25 RBM26 RBM27 RBM28 RBM33 RBM34 RBM39 RBM47 RBM5 RBM6 RBM7 RBM8A RBMS2 RBMX RBMXL1 RBPMS RECQL4 REPIN1 REXO1 REXO4 RIGI RIOK2 RNF113A RNH1 RO60 RPL12 RPL13 RPL15 RPL18 RPL22L1 RPL24 RPL27A RPL29 RPL3 RPL30 RPN1 RPP38 RPS2 RPS26 RPS3 RPS3A RPS4X RPS6 RPS8 RRBP1 RRP12 RRP15 RRP1B RRP36 RRP8 RRS1 RSL1D1 RTCB RTF1 RTN4 S100A16 SAFB SAFB2 SAMD4B SAMSN1 SARS2 SART1 SART3 SCAF1 SCAF11 SCAF4 SCAF8 SEC23IP SEC61B SEC63 SEPSECS SERBP1 SETD1A SETD1B SETX SF1 SF3A1 SF3A3 SF3B1 SF3B2 SFPQ SFSWAP SKIC2 SLBP SLC25A5 SLC3A2 SLC4A1AP SLIRP SLTM SLU7 SMAD5 SMAD9 SMG1 SMG5 SMG7 SMG9 SMNDC1 SND1 SNRNP200 SNRNP70 SNRPA1 SNRPD2 SNRPG SNTB2 SNU13 SNW1 SON SORBS2 SPATS2L SPEN SRBD1 SRFBP1 SRPK2 SRRM1 SRRM2 SRRM3 SRRM4 SRRT SRSF1 SRSF10 SRSF11 SRSF3 SRSF4 SRSF5 SRSF6 SRSF7 SRSF8 SRSF9 SSBP1 SSRP1 STAU1 STAU2 STIP1 STRAP SUB1 SUGP1 SUGP2 SUMO1 SUPT16H SUPT5H SUPT6H SURF6 SUZ12 SYMPK TAF9 TARS1 TASOR TCF20 TCOF1 TDRD7 TENT4B TFAM TFIP11 TGS1 THOC1 THOC2 THRAP3 THUMPD1 TNRC6B TNS1 TOE1 TPD52L2 TRA2A TRA2B TRIM56 TRMT112 TSFM TSR3 TTF2 TUT7 TXN U2AF2 U2SURP UBA1 UBAP2L UBTF UNK UPF1 UPF2 USP10 USP36 USP39 UTP11 UTP14A UTP18 UTP25 UTP3 WARS1 WDR3 WDR43 WDR75 WRAP53 WRN XAB2 XPO1 XPO4 XPO5 XRCC5 XRCC6 XRN1 XRN2 YBX1 YRDC YTHDC1 YTHDF2 YWHAE YWHAG YWHAZ ZC3H11A ZC3H13 ZC3H14 ZC3H15 ZC3H18 ZC3H4 ZC3H7B ZC3H8 ZC3HAV1 ZC3HC1 ZCCHC17 ZCCHC2 ZCCHC8 ZCRB1 ZFC3H1 ZFP36 ZFP36L1 ZFP36L2 ZFR ZNF326 ZNF638 ZNF768 ZNHIT6 ZRANB2 ZRSR2 ZYX

Column: CNR2-6-e1886-s001.xlsx-Supplementary_Table_3-Supplementary_Table_3_RBPs_significantly_differentially_expressed_between_sample_types_in_the_datasets_used_utilized_in_this_study
Genes (292): ACAA2 AHNAK AIMP1 AIMP2 ALDH18A1 ALDH6A1 ALYREF APEX1 ARCN1 ASS1 ATP5F1A AZGP1 BCLAF1 BST2 BZW1 C1QBP CALR CANX CAPRIN1 CAST CAVIN1 CCAR2 CCDC124 CCT4 CCT6A CDK9 CHERP CLNS1A CNP COL14A1 CPNE3 CRYZ CSRP1 CSTB CTNNA1 DAP3 DARS2 DCD DCN DCP1A DDX1 DDX17 DDX19A DENR DHX15 DHX36 DHX38 DHX9 DUT DYNC1H1 DYNC1LI1 EDF1 EEF1A2 EEF1B2 EEF1D EEF1E1 EEF1G EEF2 EIF2AK2 EIF2B5 EIF2S3 EIF3B EIF3CL EIF3D EIF3E EIF3K EIF4A1 EIF4A3 EIF4B EIF4G1 EIF4H EIF5A EIF5B EIF6 ELAVL1 ENO1 ETF1 EWSR1 EXOSC7 FAM120A FARSA FASN FBL FKBP4 FLNA FUBP1 FUBP3 FUS GANAB GAPDH GLRX3 GRWD1 H1-2 H1-5 HADHB HDGF HDLBP HMGB2 HNRNPA0 HNRNPA1 HNRNPA2B1 HNRNPF HNRNPH2 HNRNPK HNRNPL HNRNPM HNRNPU HNRNPUL2 HSP90AA1 HSP90AB1 HSPA1B HSPA8 HSPA9 HSPD1 HSPE1 IARS1 ILF2 ILF3 IMMT IMPDH1 KHDRBS1 KHSRP KPNB1 KRT18 LARP4 LGALS3 LONP1 LRPPRC LRRC47 LRRC59 LSM2 LSM3 LTA4H LUC7L2 MAP4 MARS1 MARS2 MATR3 MDH2 MRPL11 MRPL12 MRPL14 MRPL23 MRPL41 MRPL44 MRPL49 MRPS5 MTDH NME1 NOL3 NONO NPM1 NUCLEOLIN NUDT21 NUP153 P4HB PABPC1 PABPC4 PABPN1 PCBP1 PCBP2 PDCD4 PDIA3 PDIA4 PKM POLR2H PPIA PPIB PPIH PRKRA PRORP PRPF19 PSPC1 PTBP1 PUF60 RARS1 RBMX RIDA RNASE2 RNH1 RNPS1 RPL10A RPL12 RPL13 RPL13A RPL14 RPL15 RPL17 RPL18A RPL23 RPL23A RPL26 RPL27A RPL30 RPL31 RPL35 RPL36 RPL5 RPL7 RPL7A RPL9 RPLP0 RPLP2 RPP30 RPS10 RPS11 RPS13 RPS14 RPS15A RPS16 RPS17 RPS18 RPS19 RPS2 RPS21 RPS23 RPS25 RPS26 RPS29 RPS3 RPS3A RPS4X RPS4Y1 RPS6 RPS7 RPS8 RPS9 RPSA RSL1D1 RTCA RUVBL1 RUVBL2 S100A4 SAFB SERBP1 SF3A3 SF3B2 SFPQ SLC25A5 SLC3A2 SMAD3 SMN1 SND1 SNRPA SNRPD2 SNRPD3 SNRPE SNRPF SNTB2 SNU13 SRP14 SRSF1 SRSF11 SRSF2 SRSF3 SRSF7 SRSF9 SSB SSBP1 STAU1 STIP1 SUB1 SUCLG1 SYNCRIP TARDBP TBL2 TCOF1 TFAM TFRC THUMPD1 TMSB4X TNS1 TPD52L2 TRAP1 TRIM25 TRNT1 TSLIG3B TST TUFM U2SURP UBA1 UBAP2L UTP15 VARS1 XPO1 XRCC5 XRCC6 YARS1 YBX1 YTHDF2 ZFR ZYX

Column: CNR2-6-e1886-s001.xlsx-Supplementary_Table_3-Unnamed_1
Genes (625): AAR2 AARS2 AATF ABCE1 ABT1 ACAA2 ACO1 ACTN4 ADAR ADARB1 ADD1 AFF4 AGO1 AIMP1 AIMP2 ALDH18A1 ANKHD1 ANKRD17 ANXA2 APEH APOBEC3C AQR ASCC3 ATXN2L AZGP1 BMS1 BOP1 BRIX1 BYSL BZW2 C11orf68 C1QBP C1orf35 CACTIN CAST CAVIN1 CCAR1 CCDC47 CCDC9 CCT4 CCT6A CDC42EP4 CDC5L CDK9 CEBPZ CELF1 CKAP4 CLNS1A CMSS1 CMTR1 CNOT1 CNP COL14A1 CPNE3 CPSF1 CPSF4 CRKL CRNKL1 CRYZ CSRP1 CSTB CSTF1 CSTF2 CSTF3 DAP3 DARS1 DARS2 DCAF13 DCP1A DCPS DDX1 DDX18 DDX20 DDX21 DDX23 DDX24 DDX27 DDX28 DDX31 DDX39A DDX3X DDX41 DDX47 DDX5 DDX50 DDX51 DDX52 DDX54 DDX55 DDX56 DDX59 DDX6 DEK DHX15 DHX30 DHX33 DHX36 DHX37 DHX57 DHX8 DHX9 DIAPH1 DICER1 DKC1 DNAJC2 DNMT1 DNTTIP2 DUS1L DUS3L EARS2 EBNA1BP2 EDC4 EDF1 EED EEF1A2 EEF1AKMT2 EEF1B2 EEF1D EEF1G EEF2 EEFSEC EFTUD2 EIF2A EIF2B1 EIF2B4 EIF2D EIF2S1 EIF2S2 EIF2S3 EIF3A EIF3B EIF3H EIF3J EIF4A3 EIF4E EIF4G1 EIF4G3 EIF4H EMG1 EPRS1 ERCC3 ESF1 ESRP1 EWSR1 EXOSC10 EXOSC3 EXOSC8 EXOSC9 EZR FAM120A FAM32A FARS2 FARSA FARSB FASN FASTKD2 FASTKD4 FASTKD5 FAU FBL FKBP4 FLNA FSCN1 FTO FTSJ3 FXR1 G3BP1 G3BP2 GAR1 GARS1 GATB GEMIN4 GEMIN5 GFM1 GFM2 GNL2 GNL3 GOLGB1 GPATCH1 GPATCH4 GPATCH8 GRB2 GRSF1 GRWD1 GTPBP10 GTPBP4 GUF1 H1-0 H1-5 HARS2 HEATR1 HINT3 HLTF HMGB2 HNRNPA0 HNRNPA1 HNRNPAB HNRNPF HNRNPH1 HNRNPH2 HNRNPH3 HNRNPM HNRNPU HSP90AA1 HSP90AB1 HSPA1A HSPA8 HSPA9 HSPB1 HSPD1 IARS1 IARS2 IGF2BP3 IMMT IMP3 IMP4 INTS2 INTS3 INTS5 INTS6 IPO11 IPO4 IPO7 IPO8 IPO9 IREB2 KPNB1 KRI1 KRR1 KRT18 KTN1 LARP1 LARP4 LARP7 LARS1 LARS2 LAS1L LGALS1 LGALS3 LONP1 LRPPRC LRRC47 LRRC59 LRRFIP1 LRRFIP2 LSM12 LSM6 LTA4H LUC7L2 LUC7L3 LYAR MAGOH MARS2 MATR3 MDH2 MECP2 MEPCE METTL1 METTL16 METTL2B MKI67 MPHOSPH10 MRPL1 MRPL10 MRPL11 MRPL15 MRPL17 MRPL21 MRPL22 MRPL23 MRPL24 MRPL3 MRPL30 MRPL32 MRPL33 MRPL37 MRPL38 MRPL39 MRPL4 MRPL41 MRPL43 MRPL44 MRPL45 MRPL46 MRPL47 MRPL49 MRPL54 MRPL9 MRPS11 MRPS16 MRPS17 MRPS18B MRPS2 MRPS22 MRPS23 MRPS25 MRPS27 MRPS28 MRPS30 MRPS31 MRPS34 MRPS35 MRPS5 MRPS6 MRPS7 MRPS9 MRRF MRTO4 MSI2 MTDH MTERF4 MTREX MYBBP1A NAA15 NAA38 NARS1 NARS2 NAT10 NCBP1 NCBP2 NCBP3 NELFE NGDN NHP2 NIFK NIP7 NKRF NMD3 NOA1 NOB1 NOC2L NOC3L NOC4L NOL10 NOL11 NOL3 NOL6 NOL8 NOL9 NOP14 NOP16 NOP2 NOP56 NOP58 NOP9 NOSIP NPM1 NPM3 NSUN2 NSUN5 NUCLEOLIN NUDT16L1 NUFIP2 NUP153 NUTF2 NVL NXF1 NXF2 P4HB PA2G4 PABPC1 PABPC4 PABPN1 PARK7 PARN PARP1 PATL1 PCF11 PDCD11 PDCD4 PDE12 PDIA3 PDIA4 PEBP1 PHF5A PHF6 PLRG1 PNN PNO1 PNPT1 POLR1G POLR2A POLR2H POLRMT POP1 PPAN-P2RY11 PPP1R10 PRIM1 PRKDC PRPF18 PRPF19 PRPF38A PRPF4 PRRC2B PRRC2C PSIP1 PSMA1 PSMA6 PSMC1 PSPC1 PTBP2 PTBP3 PTCD1 PTCD3 PTGES3 PTPN1 PTRH1 PTRH2 PTRHD1 PUF60 PUM1 PUM2 PUM3 PURA PURB PUS1 PUS7 PWP2 QKI QRSL1 QTRT1 RAE1 RAN RANBP2 RANBP6 RARS1 RARS2 RAVER1 RBBP6 RBM10 RBM15 RBM15B RBM19 RBM22 RBM25 RBM27 RBM28 RBM34 RBM39 RBM47 RBMX2 RBPMS RCC1L RCC2 RCL1 RECQL RECQL5 REXO2 RIOK2 RNASET2 RNGTT RNH1 RO60 RPF1 RPF2 RPL10 RPL11 RPL13 RPL14 RPL27 RPL29 RPL35 RPL36 RPL37 RPL4 RPL5 RPL7L1 RPL8 RPLP0 RPLP2 RPN1 RPP14 RPP30 RPP40 RPS10 RPS12 RPS19 RPS27 RPS29 RPS6 RPS9 RPUSD3 RRBP1 RRP1 RRP12 RRP1B RRP7A RRP8 RRP9 RRS1 RSL1D1 RTCB RTF1 RUVBL1 RUVBL2 S100A16 SAFB SBDS SCAF11 SEC23IP SEC63 SERPINH1 SETD1A SETD7 SF3B3 SFSWAP SKIC2 SLC16A3 SLC25A5 SLC3A2 SLC4A1AP SMG1 SMG5 SMG8 SNRNP200 SNRNP40 SNRPF SNTB2 SNU13 SON SPEN SRA1 SRP14 SRP54 SRP68 SRP72 SRPRA SSB SSBP1 SSRP1 STAU2 STIP1 SUPT16H SUPT5H SUPT6H SUPV3L1 SURF6 TARDBP TARS1 TARS2 TASOR TBL3 TCERG1 TCOF1 TES TFB2M TFRC THOC1 THOC2 THOC3 THOC5 THOC7 THUMPD1 THUMPD3 TIA1 TMSB4X TNPO1 TNPO2 TNPO3 TNRC6B TNS1 TOP1 TPD52L2 TPR TPT1 TRAP1 TRIM56 TRIP6 TRMT1 TRMT10C TRMT11 TRMT1L TRMT5 TRMU TSEN15 TSFM TSNAX TSR1 TUFM TUT7 UBA1 UBAP2L UBE2L3 UBTF UPF3B URB1 USO1 USP10 UTP11 UTP14A UTP15 UTP18 UTP20 UTP25 UTP3 UTP4 UTP6 VARS1 VARS2 WARS1 WARS2 WDR12 WDR3 WDR36 WDR43 WDR46 WDR5 WDR75 XPO1 XPO5 XPO6 XPO7 XPOT YARS1 YARS2 YTHDF2 YWHAE YWHAG ZC3H11A ZC3H13 ZC3H4 ZC3HAV1 ZFR ZNF326 ZNF638

Column: CNR2-6-e1886-s001.xlsx-Supplementary_Table_3-Unnamed_2
Genes (15): ALDH6A1 CTNNA1 EEF2 KIF1C KRT18 LARP4 LRP1 NUDT16 RPL22 RPL9 RPS12 SPATS2L SYNE1 TARS1 TRMT11

Column: CNR2-6-e1886-s001.xlsx-Supplementary_Table_3-Unnamed_3
Genes (124): ABCF1 AFF4 AHNAK AKAP8 ANKRD17 ATXN1L BCLAF1 BCLAF3 BUD13 CAST CCAR2 CCDC9 CDC42EP4 CLK3 CSDC2 CSRP1 DCP1B DDX59 DENR DNMT1 DSP EEF2K EIF2B5 EIF3H EIF3K EIF4B EIF4G1 EIF5B EZH2 FASN FLNA G3BP1 HEATR1 HNRNPA2B1 HNRNPA3 HNRNPC HNRNPK HNRNPM HNRNPU HSP90AA1 HSPD1 HTATSF1 HUWE1 IPO5 KMT2C KRI1 LAS1L LGALS1 LSM12 MFAP1 NAT10 NELFE NMD3 NOL8 NPM1 NSUN2 NUCLEOLIN NUP153 PA2G4 PABPC1L2A PDCD4 PHRF1 PLEC PNN POLR2A PPAN PPIG PRDX1 PRKDC PRPF38B PRPF40A PTGES3 R3HDM2 RAVER1 RBM10 RBM14 RBM27 RBM5 RBM7 RNF113A RNH1 RPL12 RPS8 RRBP1 RSL1D1 RTN4 SAFB SCAF1 SEC23IP SERBP1 SF1 SF3A3 SF3B2 SLC4A1AP SNRNP200 SNTB2 SON SORBS2 SRRM1 SRRM2 SRRT SRSF10 SRSF6 SRSF7 SUB1 SUMO1 SURF6 TASOR THRAP3 TNS1 TPD52L2 TRA2A TRA2B TRIM56 UTP14A UTP3 YTHDC1 ZC3H13 ZC3H18 ZC3HAV1 ZFP36 ZFP36L1 ZNF638 ZYX
